Paper: PMC10128912
Source: Rummagene, which extracts columns of genes from supplementary tables. Genes are given as human symbols even where the study used another organism, and not in the table's order.

Column: Table2.DOCX-0-Gene_Name
Caption: Click here for additional data file
Genes (6): PCK2, CD163, CD68, GAPDH, CCL2, G6PC1
